Paper: PMC9050795
Gene lists read by software from the paper's tables and supplementary files (Rummagene). Names were converted to human gene symbols, whatever the organism studied; row order is not kept.

Column: v1.xml-Table_5-Gene
Genes (26): ADCY5 COL11A1 DMXL2 DOCK2 EP300 ETV6 FBN1 GRIN2A HERC2 KCNB1 KIAA1549 KMT2B KMT5B LRP2 MACF1 MYRF MYT1L PIK3R1 PKD1 PTCH1 PTPRC SETX SON SPTBN4 TSC1 WAC
